Paper: PMC5432764
Gene lists read by software from the paper's tables and supplementary files (Rummagene). Names were converted to human gene symbols, whatever the organism studied; row order is not kept.

Column: 40529_2014_Article_50.nxml--Genus
Genes (5): CD36 GP2 GP5 GP6 GTPBP1
